Paper: PMC8161511
Gene lists read by software from the paper's tables and supplementary files (Rummagene). Names were converted to human gene symbols, whatever the organism studied; row order is not kept.

Column: CTM2-11-e406-s001.doc-5-Gene
Caption: In 46706 samples of 34 different cancers (Table **S1**)  Supporting Information  Click here for additional data file
Genes (10): CSMD3, FLG, LRP1B, MUC16, RYR1, RYR2, TP53, TTN, USH2A, XIRP2
